Paper: PMC4895389
Source: Rummagene, which extracts columns of genes from supplementary tables. Genes are given as human symbols even where the study used another organism, and not in the table's order.

Column: gene201612a.nxml--MS_risk_myeloid_transcription_factor
Caption: closest to the gene, with six having the canonical VDRE motif within the peak (**Table 3**)  Evidence for MS risk myeloid transcription factors regulated by VDRBCL10BATFHHEX1IRF8MAFNFKB1POU5F1BSTAT3STAT4ZBTB46ZFP36L1ZNF438ZMIZ1ZFP36L2
Genes (13): BATF, BCL10, IRF8, MAF, NFKB1, POU5F1B, STAT3, STAT4, ZBTB46, ZFP36L1, ZFP36L2, ZMIZ1, ZNF438
